Paper: PMC11368695
Gene lists read by software from the paper's tables and supplementary files (Rummagene). Names were converted to human gene symbols, whatever the organism studied; row order is not kept.

Column: mmc2.xlsx-Sheet1-Table_S2_Differentially_expressed_genes_list_from_microgravity_vs_gravity_samples
Genes (379): AAK1 ABCA1 ABCA8 ABHD2 ACP3 ACSL3 ADGRL2 AFF4 AHNAK AHNAK2 AKAP11 ALCAM ALMS1 AMIGO2 ANGPTL7 ANKRD17 ANKRD9 ANXA3 APCDD1L AR ARHGAP32 ARHGEF12 ARL10 ARRDC3 ASAP1 ASH1L ASPHD1 ATF3 ATM ATP13A2 B4GALT1 BAALC BIRC6 BLTP1 BNC2 BOK BPTF C14orf132 CA12 CACNA1G CACNB3 CAPN5 CBX5 CCN1 CD109 CD74 CDC42EP1 CDKN2B CEP350 CLEC11A CLTCL1 CMTM4 CNOT1 CNTNAP1 COA4 COL12A1 COL14A1 COL3A1 COL6A3 COX19 CPM CRABP2 CREB3L2 CREB5 CRISPLD2 DAPK1 DDX3X DHCR7 DHRS4 DIAPH2 DIRAS1 DLG4 DNAJB6 DNMBP DSP DST DSTYK DUSP1 DYNLT3 EFHD1 EGFR EGR1 EMILIN2 EML4 ENDOD1 ENPP2 EP400 EPB41L2 EPB41L3 ERC1 ESM1 ETS1 EXOSC6 FADS1 FADS2 FADS3 FAHD1 FAM156A FASN FAT1 FAT4 FBN1 FCER1G FDPS FER1L6 FKBP3 FKBP9 FN1 FOS FOXS1 FRMD6 FZD7 GABARAP GALNT5 GALNT6 GDPD5 GINS2 GLRX GOLGB1 GOT1 GPATCH8 GRAMD2B GREM2 GSE1 GTF3A H2AC6 H4C8 H6PD HACD1 HDAC4 HELZ HEPH HGF HIPK2 HIVEP2 HLA-A HMCN1 HMGB3 HOOK3 HRAS HSPA2 HSPB6 HSPG2 HUWE1 IER2 IER3 IGFBP6 IL13RA2 IL7R ILK INMT INPP5K INSIG1 IRAK3 IRF7 JARID2 JUNB KAT6A KAZALD1 KCNJ15 KCNN3 KIF20A KIRREL1 KISS1 KLF2 KMT2A KMT2C KMT2D KMT2E KREMEN1 KRT18 LAMA2 LAMB3 LBH LIX1L LNPEP LOC102724428 LONP1 LPP LRP1 LRP6 LRRTM2 LTBP1 MACF1 MAFB MAGED4 MAGED4B MAP1B MAP3K7CL MAZ MCOLN1 MED1 MELTF MEST MGAT5 MIA3 MKLN1 MKX MMAB MMP3 MON2 MSMO1 MTCL2 MTHFD2 MYBL2 MYCBP2 MYO9B NAV1 NCOA2 NEB NEO1 NF1 NFASC NFAT5 NHSL2 NID1 NID2 NLGN2 NNMT NOMO3 NOPCHAP1 NOTCH1 NOTCH2 NOTCH3 NOX4 NPTXR NRP1 NYNRIN OLFM2 OLFML2A OSGIN1 OTOF P3H3 PADI2 PARM1 PCDHGA12 PCDHGB7 PCDHGC3 PCDHGC5 PCK2 PCNT PCNX1 PCSK9 PDE5A PDE7B PEAK1 PEAR1 PEG10 PER1 PFKFB4 PHC3 PHGDH PIANP PIKFYVE PKP1 PLPPR4 POLR1A PPM1L PREX1 PRKCA PRKDC PRRC2C PRRX1 PSAT1 PSD PSD3 PTGFR PTGFRN PTGS1 PTPRG PTPRN PURA PWP2 RAB32 RAB3B RAPH1 RBFOX2 RBM3 RECK REV3L RGPD5 RGS3 RHOB RICTOR RLIM RNF152 RNF24 RNPEPL1 ROBO1 RPS29 RREB1 S100A13 S1PR3 SASH1 SCARA3 SCD SCUBE3 SDC1 SEMA3A SERF1B SETX SEZ6L2 SGCG SGK1 SLC14A1 SLC3A2 SLC4A2 SLC5A3 SLC6A6 SLC7A5 SLC7A8 SMAD3 SMG1 SNAI2 SNTB2 SOCS5 SORCS2 SP3 SPEN SPHK1 SPON2 SREBF1 SRRM2 SSBP2 STC1 SULF1 SVIL SYNE1 SYNGR2 TANC2 TAOK1 TAPBP TBC1D8B TCF7 TENT5A TFRC TGFBI THRA TIMM23B TLN2 TMPPE TNFAIP3 TNRC18 TNRC6B TRABD2A TRAF3 TRH TRIB3 TRIM2 TRRAP TSPAN11 TTC28 TTC3 TTN UBR4 UBR5 UCHL1 UGGT1 USF3 USP34 USP9X VPS13B VPS13D VSIR YLPM1 ZBED6 ZBTB20 ZFHX3 ZFHX4 ZFP36L2 ZHX3 ZKSCAN1 ZMIZ1 ZNF302 ZNF32 ZNF469 ZNF493 ZNF516 ZNF81

Column: mmc2.xlsx-Sheet1-Unnamed_7
Genes (381): AAK1 ABCA1 ABCA8 ABHD2 ACP3 ACSL3 ADGRL2 AFF4 AHNAK AHNAK2 AKAP11 ALCAM ALMS1 AMIGO2 ANGPTL7 ANKRD17 ANKRD9 ANXA3 APCDD1L AR ARHGAP32 ARHGEF12 ARL10 ARRDC3 ASAP1 ASH1L ASPHD1 ATF3 ATM ATP13A2 B4GALT1 BAALC BIRC6 BLTP1 BNC2 BOK BPTF C14orf132 CA12 CACNA1G CACNB3 CAPN5 CBX5 CCN1 CD109 CD74 CDC42EP1 CDKN2B CEP350 CLEC11A CLTCL1 CMTM4 CNOT1 CNTNAP1 COA4 COL12A1 COL14A1 COL3A1 COL6A3 COX19 CPM CRABP2 CREB3L2 CREB5 CRISPLD2 DAPK1 DDX3X DHCR7 DHRS4 DIAPH2 DIRAS1 DLG4 DNAJB6 DNMBP DSP DST DSTYK DUSP1 DYNLT3 EFHD1 EGFR EGR1 EMILIN2 EML4 ENDOD1 ENPP2 EP400 EPB41L2 EPB41L3 ERC1 ESM1 ETS1 EXOSC6 FADS1 FADS2 FADS3 FAHD1 FAM156A FASN FAT1 FAT4 FBN1 FCER1G FDPS FER1L6 FKBP3 FKBP9 FN1 FOS FOXS1 FRMD6 FZD7 GABARAP GALNT5 GALNT6 GDPD5 GINS2 GLRX GOLGB1 GOT1 GPATCH8 GRAMD2B GREM2 GSE1 GTF3A H2AC6 H4C8 H6PD HACD1 HDAC4 HELZ HEPH HGF HIPK2 HIVEP2 HLA-A HMCN1 HMGB3 HOOK3 HRAS HSPA2 HSPB6 HSPG2 HUWE1 IER2 IER3 IGFBP6 IL13RA2 IL7R ILK INMT INPP5K INSIG1 IRAK3 IRF7 JARID2 JUNB KAT6A KAZALD1 KCNJ15 KCNN3 KIF20A KIRREL1 KISS1 KLF2 KMT2A KMT2C KMT2D KMT2E KREMEN1 KRT18 LAMA2 LAMB3 LBH LIX1L LNPEP LONP1 LPP LRP1 LRP6 LRRTM2 LTBP1 MACF1 MAFB MAGED4 MAGED4B MAP1B MAP3K7CL MAZ MCOLN1 MED1 MELTF MEST MGAT5 MIA3 MKLN1 MKX MMAB MMP3 MON2 MSMO1 MT-CO3 MTCL2 MTHFD2 MYBL2 MYCBP2 MYO9B NAV1 NBL1 NCOA2 NEB NEO1 NF1 NFASC NFAT5 NHSL2 NID1 NID2 NLGN2 NNMT NOMO3 NOPCHAP1 NOTCH1 NOTCH2 NOTCH3 NOX4 NPTXR NRP1 NYNRIN OLFM2 OLFML2A OSGIN1 OTOF P3H3 PADI2 PARM1 PCDHGA12 PCDHGB7 PCDHGC3 PCDHGC5 PCK2 PCNT PCNX1 PCSK9 PDE5A PDE7B PEAK1 PEAR1 PEG10 PER1 PFKFB4 PHC3 PHGDH PIANP PIKFYVE PKP1 PLPPR4 POLR1A PPM1L PREX1 PRKCA PRKDC PRRC2B PRRC2C PRRX1 PSAT1 PSD PSD3 PTGFR PTGFRN PTGS1 PTPRG PTPRN PURA PWP2 RAB32 RAB3B RAPH1 RBFOX2 RBM3 RECK REV3L RGPD5 RGS3 RHOB RICTOR RLIM RNF152 RNF24 RNPEPL1 ROBO1 RPS29 RREB1 S100A13 S1PR3 SASH1 SCARA3 SCD SCUBE3 SDC1 SEMA3A SERF1B SETX SEZ6L2 SGCG SGK1 SLC14A1 SLC3A2 SLC4A2 SLC5A3 SLC6A6 SLC7A5 SLC7A8 SMAD3 SMG1 SNAI2 SNTB2 SOCS5 SORCS2 SP3 SPEN SPHK1 SPON2 SREBF1 SRRM2 SSBP2 STC1 SULF1 SVIL SYNE1 SYNGR2 TANC2 TAOK1 TAPBP TBC1D8B TCF7 TENT5A TFRC TGFBI THRA TIMM23B TLN2 TMPPE TNFAIP3 TNRC18 TNRC6B TRABD2A TRAF3 TRH TRIB3 TRIM2 TRRAP TSPAN11 TTC28 TTC3 TTN UBR4 UBR5 UCHL1 UGGT1 USF3 USP34 USP9X VPS13B VPS13D VSIR YLPM1 ZBED6 ZBTB20 ZFHX3 ZFHX4 ZFP36L2 ZHX3 ZKSCAN1 ZMIZ1 ZNF302 ZNF32 ZNF469 ZNF493 ZNF516 ZNF81

Column: mmc3.xlsx-Sheet1-Table_S4_Differentially_expressed_genes_list_from_human_sarcopenia_vs_healthy_vastus_lateralis; mmc3.xlsx-Sheet1-Unnamed_7
Genes (83): ABLIM2 ACHE ADGRA1 ADRM1 AEN ANKRD20A1 ANKS1B B3GALT1 BOLA2B C19orf73 CAPN13 CCN2 CENPB CHST15 COL14A1 COL1A1 COMTD1 CREB5 DDN DKK2 DMPK DTHD1 EBLN1 ERBB3 FAM110C FHL2 FSIP1 GDPD4 GIPC1 GOLGA8A GPC1 GPR55 GPRC5D HK2 HOMER1 IFNA5 JPH2 LIMA1 LMNB2 LRP3 LRRC3B LRRK1 MAP2K3 MCC MT1E MXRA5 MYL7 NQO2 NXN OSTN PARP15 PBK PELI1 PHLDA3 PLEKHA4 PSTPIP2 PTGDS PXDNL RGMA RGS3 ROBO1 RPUSD1 RUMY1 SERF1B SH2B2 SH3RF2 SIK2 SLC39A3 SLC47A2 SLC4A11 SLFN5 SPMIP1 SPSB4 TBC1D3B THY1 TIMP1 TLE4 TTLL11 WNT7A XIRP2 ZFP36L1 ZNF680 ZNF682
